Paper: PMC3358538
Source: Rummagene, which extracts columns of genes from supplementary tables. Genes are given as human symbols even where the study used another organism, and not in the table's order.

Column: 11255_2011_Article_102.nxml--No
Caption: collected before and 1, 3, 7 and 30 days after surgery. Four genes (Table **2**)  Percent of positive qRT-PCR signal for EGFR, COL1A1 and COL3A1 mRNAs and relative expression levels of KIT and CD47 in blood samples collected from controls and patients treated for bladder tumorsBeforePositive signal of expression (percent)EGFRCOL1A1COL3A1Relative expression levelsKITCD47
Genes (12): TERT, UPK2, AGR2, PDGFRA, VEGFA, TP53, KIT, SNX16, KRT7, IGFBP7, COL3A1, CD47

Column: 11255_2011_Article_102.nxml--Unnamed_0
Genes (5): KIT, CD47, COL1A1, COL3A1, EGFR
